Paper: PMC5489221
Gene lists read by software from the paper's tables and supplementary files (Rummagene). Names were converted to human gene symbols, whatever the organism studied; row order is not kept.

Column: pntd.0005664.s001.doc-0-Gene
Caption: dilution (Applied Biosystems) and consensus primers (synthesized at Sigma-Aldrich Chemicals Pvt Ltd (Bangalore, India)) (**S1 Table**)  Gene name, NCBI number, forward and reverse primers of the genes and pseudogene used for qPCR.(DOC)  Click here for additional data file
Genes (15): B2M, CHN2, FEZ2, GBP1, IL20RB, LRRFIP2, MZB1, PECAM1, PLCG2, PPP2R2D, RAP1A, SLC8A1, TAGAP, TAX1BP1, TOR3A
